Paper: PMC11499919
Source: Rummagene, which extracts columns of genes from supplementary tables. Genes are given as human symbols even where the study used another organism, and not in the table's order.

Column: 41598_2024_Article_75747.nxml-Table_2-Gene
Genes (9): BGLAP CTSK GAPDH IBSP RUNX2 SP7 TCIRG1 TNFRSF11A TRAF6
